Paper: PMC11053990
Gene lists read by software from the paper's tables and supplementary files (Rummagene). Names were converted to human gene symbols, whatever the organism studied; row order is not kept.

Column: vetsci-11-00143.nxml-Table_2-Group; vetsci-11-00143.nxml-Table_3-Group
Genes (5): DBP, DBT, DCX, DMPK, DOLK
